Paper: PMC7803171
Source: Rummagene, which extracts columns of genes from supplementary tables. Genes are given as human symbols even where the study used another organism, and not in the table's order.

Column: CRIPA2020-8875547.nxml--Gene_symbol
Caption: definitive pathologic variants, but multiple variants of unknown significance were noted (Tables 1(a) and **1(b)**  (b) Mature plasma cell neoplasmFANCCSTAT3ETV1NF1CICPRSS1
Genes (6): CIC, NF1, PRSS1, ETV1, STAT3, FANCC
